Gene lists read by software from the paper's tables and supplementary files (Rummagene). Names were converted to human gene symbols, whatever the organism studied; row order is not kept.

Genes (16): ACE, C1QTNF7, CRISP1, CRISP3, CTNNA3, FKBP6, HERC4, IGF1, IZUMO4, MIER1, NEGR1, NME8, OR2AP1, OR6C4, SIRT1, SOD1
Column: vetsci-12-00807.nxml-Table_3-Gene_Symbol

Paper: PMC12474026
